Source: Rummagene, which extracts columns of genes from supplementary tables. Genes are given as human symbols even where the study used another organism, and not in the table's order.

Genes (46): KDM6B NTN1 CNTROB CCDC42 CTC1 DNAH2 WRAP53 ALOXE3 RCVRN MYH8 EFNB3 MYH13 GLP2R CFAP52 ADPRM SCO1 MYH4 PFAS AURKB PIK3R5 TRAPPC1 CYB5D1 TMEM220 NDEL1 MYH3 MYH2 ALOX12B ARHGEF15 MFSD6L NAA38 HES7 GAS7 VAMP2 CHD3 SLC25A35 GUCY2D ALOX15B MYH10 KRABD2 TMEM107 STX8 ODF4 PER1 MYH1 BORCS6 KCNAB3
Column: JCMM-25-11142-s001.docx-1-Genes
Caption: clinical relevance of MYH10 loss or down‐regulation. The PRISMA flow was shown in Figure **S1**  Supplementary Material  Click here for additional data file

Genes (19): NDEL1 CYB5D1 TMEM107 KRABD2 NAA38 STX8 VAMP2 ADPRM BORCS6 TRAPPC1 CNTROB MYH10 PFAS WRAP53 CTC1 SCO1 CHD3 KDM6B PER1
Column: JCMM-25-11142-s001.docx-2-Genes
Caption: clinical relevance of MYH10 loss or down‐regulation. The PRISMA flow was shown in Figure **S1**  Supplementary Material  Click here for additional data file

Paper: PMC8650048
